Gene lists read by software from the paper's tables and supplementary files (Rummagene). Names were converted to human gene symbols, whatever the organism studied; row order is not kept.

Genes (9): CFTR, FOXN1, KMT2D, LRBA, POLE, RNASEH2A, STAT3, TMC6, UNC13D
Column: 12865_2021_411_MOESM1_ESM.docx-0-Gene
Caption: Additional file 1: Supplement Table 1. Variants identified by WES

Paper: PMC7968248
